Gene lists read by software from the paper's tables and supplementary files (Rummagene). Names were converted to human gene symbols, whatever the organism studied; row order is not kept.

Genes (10): ATP5PF, F12, F5, F9, F2, F7, F10, F11, F8, F3
Column: biology-14-00105.nxml-Table_6-Locus

Paper: PMC11851366
